Paper: PMC7663634
Gene lists read by software from the paper's tables and supplementary files (Rummagene). Names were converted to human gene symbols, whatever the organism studied; row order is not kept.

Column: materials-13-04951.nxml--Gene
Caption: the amplification of the indicated genes were synthesized commercially (Sigma-Aldrich) and are listed in **Table 1**  List of primer sequences used in Real time PCRGAPDHALPRUNX2COL1OPNCAPCEMP1BSP
Genes (5): CEMP1, GAPDH, IBSP, RUNX2, SPP1
